Paper: PMC5560863
Gene lists read by software from the paper's tables and supplementary files (Rummagene). Names were converted to human gene symbols, whatever the organism studied; row order is not kept.

Column: v1.xml-Table_2-Gene_name
Genes (24): BRF2, CALR3, CCL21, CDH3, CDKN1B, CHUK, DEFA1, EPCAM, ESR1, F2, FLNA, FN1, HRAS, HSPG2, IFIT1, IL12A, PCDH15, PGAP3, PSMB5, RAP1A, SELE, SHBG, SLIRP, TBC1D3
